Paper: PMC9868320
Source: Rummagene, which extracts columns of genes from supplementary tables. Genes are given as human symbols even where the study used another organism, and not in the table's order.

Column: DataSheet1.docx-1-Gene_Official_Symbol
Caption: Click here for additional data file
Genes (5): AURKA, CHEK2, MEN1, MET, PIK3CA

Column: DataSheet1.docx-1-Gene_Official_Symbol_1
Caption: Click here for additional data file
Genes (5): JAK2, KIT, PDGFRA, PTGS2, SRC

Column: DataSheet1.docx-1-Gene_Official_Symbol_2
Caption: Click here for additional data file
Genes (5): AR, CASP3, CDK4, IDH1, ROS1

Column: DataSheet1.docx-1-Gene_Official_Symbol_3
Caption: Click here for additional data file
Genes (5): CCND1, EGFR, ERBB2, MAPK1, PYGL

Column: DataSheet1.docx-1-Gene_Official_Symbol_4
Caption: Click here for additional data file
Genes (5): CYP3A4, KDR, MAP2K1, MAPK8, MDM2

Column: DataSheet1.docx-1-Gene_Official_Symbol_5
Caption: Click here for additional data file
Genes (5): F2, JUN, MMP9, NR1H4, PIK3R1

Column: DataSheet1.docx-1-Gene_Official_Symbol_6
Caption: Click here for additional data file
Genes (5): ABCB1, AKT1, ALK, MMP2, PTPN11

Column: DataSheet1.docx-1-Gene_Official_Symbol_7
Caption: Click here for additional data file
Genes (5): BRAF, ESR1, FGFR1, MTOR, TERT

Column: DataSheet1.docx-1-Gene_Official_Symbol_8
Caption: Click here for additional data file
Genes (5): CASP8, CXCL8, RET, SRD5A2, STAT3

Column: DataSheet1.docx-3-Gene_official_symbol
Caption: Click here for additional data file
Genes (10): AKT1, EGFR, JAK2, KDR, MAP2K1, MAPK1, MAPK8, PIK3CA, PIK3R1, SRC

Column: DataSheet1.docx-4-Gene_name
Caption: Click here for additional data file
Genes (6): CCND1, ERBB2, ESR1, MTOR, SRC, STAT3
